Paper: PMC7444350
Source: Rummagene, which extracts columns of genes from supplementary tables. Genes are given as human symbols even where the study used another organism, and not in the table's order.

Column: etm-20-04-3001.nxml--Gene
Caption: for 5 sec and 60˚C for 30 sec. The primers used are shown in **Table I**  Primer sequences for reverse transcription-quantitative PCRRUNX2ALPCOL1A1BSPBMP2OCNOPNGAPDH
Genes (7): GAPDH, COL1A1, SPP1, IBSP, BMP2, RUNX2, BGLAP
